Paper: PMC7038180
Gene lists read by software from the paper's tables and supplementary files (Rummagene). Names were converted to human gene symbols, whatever the organism studied; row order is not kept.

Column: ijms-21-00851.nxml--Protein
Caption: antibodies [8]. Diverse effector functions of secreted proteins, some of which are summarized in **Table 1**  Diverse roles of neutrophil signaling and effector proteins. Neutrophil effector proteins, such as proteases and phagocytic receptors, and receptors involved in chemotaxis, contribute to the plasticity of neutrophils in driving inflammation, promoting resolution, or maintaining homeostasis. Abbreviations: Arg1, arginase-1; iNOS, inducible nitric oxide synthase; LAIR-1, leukocyte-associated Ig-like receptor 1; MPO, myeloperoxidase; MMP-9, matrix metalloproteinase-9; NOX, nicotinamide adenine dinucleotide phosphate oxidase; NE, neutrophil elastase; oxCAMKII, oxidized calmodulin-dependent protein kinase IIArg1BCL6CD200RCXCR2CXCR4Dectin-1iNOSLAIR-1MPOMMP-9NOXNEoxCAMKII
Genes (8): BCL6, CD200R1, ELANE, MPO, MMP9, CXCR2, LAIR1, CXCR4
